Source: Rummagene, which extracts columns of genes from supplementary tables. Genes are given as human symbols even where the study used another organism, and not in the table's order.

Genes (2484): COPS8, EIF4G1, WDR26, PCNA, ANKRD13C, MED10, CDC25B, CEP85, SEC22A, CAPNS2, HMCN2, CDK17, PRDM1, RCL1, HAPLN3, MPHOSPH8, GFPT1, CIAO2B, LHX2, RPS16, GID8, SERPINE2, RPS18, ATP5F1B, LAMP1, PPP4C, PABPN1, PLOD1, ZFYVE28, TSPAN31, DCP1B, HAP1, ARFIP1, TXLNA, CDK1, GRN, MON2, PPM1G, PHF13, SRSF7, RACK1, YAF2, DNAJC10, RPL17, DLX3, PRR12, PLEKHG4, TLE5, LRP4, DDX39A, RNF10, ALDH3A2, GATM, TSPAN17, CENPE, TMEM59, KDM3B, NHSL3, MDH1, WDR36, FZD10, CBX5, ZNF346, ACSL1, NCKAP1, HELZ, SPOP, BMP4, HIBADH, TOB2, NECTIN2, PCDH1, PSMD1, MFSD6L, EMC7, DAGLA, SNU13, EPB41L3, UNC45B, TCEA1, LASP1, SLC25A3, SLC39A9, VARS1, SP7, TXNL1, RAB27A, DHX9, ATG4D, FZD3, PCDH7, EPPK1, RGMA, PCBP3, LSM12, PSMA3, CDC42BPB, PARD6G, BTF3L4, CAPN8, DDX18, PRPF38B, SLC13A4, USP4, MYC, DOP1B, KTN1, M6PR, RANBP3, SCUBE2, SLC25A17, CDT1, LHFPL2, CD99L2, ZIC1, PLXNA2, PAIP2B, CHMP2A, PALM2AKAP2, EMG1, BRD1, KCNK5, NHERF2, WDR43, WASL, YY1, FAM76B, AFF4, PIM1, EXTL3, RBM39, S1PR5, CWC25, UFC1, FGF8, TRAPPC10, SLIT2, MED14, TLN1, CTBP2, GSPT1, EIF3G, IRX1, SEMA6A, THAP1, RER1, SEC23IP, IRX3, SINHCAF, ENO1, CAPZA2, GNAI2, SDCBP, ELL2, IWS1, SNX2, BRIX1, TPP2, TRAP1, DR1, GATA2, SACK1H, USP22, CRIPT, BOD1L1, RAB3D, GLI3, ZBTB18, VGLL1, SOD1, PPID, WNT5B, NUFIP1, FUBP1, SAT1, PPP1CC, FOXJ1, UBE2G2, PFDN5, PRKCD, ARPC2, ALDOA, GATA6, SRP68, ZNF185, AXIN1, CHCHD4, RPS6KB1, TNPO3, TBX3, AK3, RALB, STT3A, TXNDC5, MXI1, APC, NIPSNAP2, IL17RD, BCKDK, TMEM52, RPL39, PPP4R1, CCNA2, NES, ZNF593, MRTO4, NAA40, C3, TMEM167B, TUBB, LAPTM4A, TRIM36, SH3PXD2A, CARM1, ABI2, SH3D19, ZNF644, ELAVL1, DCAF12, CLDN1, PFN1, CTNNBL1, TIMELESS, SEH1L, HIPK1, NT5DC2, LRP1, ZSWIM4, NR4A1, RAP2C, PPIB, TNRC6B, HSPH1, IQGAP2, PAK3, HOXC5, ZNF217, USP24, ARCN1, NEDD8, RAP1B, TXNRD3, H3-3B, DLX6, GLTP, TEF, AK6, CD81, HDGF, EGR1, ARFRP1, ZBTB10, COL8A1, NOP53, UNC5B, MAZ, PMPCA, RBM24, OAZ1, CDC42, MAP3K7, TRIL, BCL9, DBR1, MARCKS, EIF2S2, XRCC1, DNAJC2, ADIPOR1, DNAJA1, SHB, PTPN9, DAB2IP, BUB3, POLR2A, SP5, PSMB7, VGLL3, ZNF638, NOP16, KPNA4, LDB1, UBFD1, CELF1, INO80, MST1, PPP4R3B, EIF3E, UBE2D4, VANGL2, ARF1, NOC4L, ALPL, NSA2, GLIPR2, SNRPG, LENG8, EIF2S1, GET3, FHIP2A, CLTA, CBS, CST3, PGRMC2, TGS1, INKA1, PRP4K, JMJD1C, LMAN2L, ARHGEF40, CA7, H3-3A, KMT5B, TWIST1, TMED2, NAA30, ISG20L2, KPNA2, DCAF15, RBM17, BAMBI, DLG1, RPLP1, SMAD4, YAP1, SLC45A3, GRAMD1C, SACK1G, MCTS1, CSDE1, TMED4, MPC1, BZW1, THUMPD1, PEX19, ATP5F1A, ARID3A, CIB1, VILL, E4F1, CCDC88A, KIF2A, C2CD2, IMMT, XPO7, ZNF609, USP14, FGFR2, RPL36, TAOK2, HGF, CHAF1A, CRX, BEST2, HOXB6, RPS13, SMARCC1, SLC35E1, ENAH, SNRPD1, FN1, SMC1A, POLR2B, EFHC2, HELLS, IP6K2, GNAI1, FBXL19, GTF2A2, NR2F1, SKP1, NECTIN1, EEF1G, DCTN2, SDC2, LAMA5, ZFP36L2, MAGI1, REV1, H2BC18, DNAJC7, ALKBH5, GRK6, MSANTD2, TUBA3C, GTSF1, RAB10, RPN2, PICALM, WBP11, PPIG, CALM1, PKP4, RDX, PDXDC1, SMO, MED25, SCAF8, GSC, SHMT2, SNX12, HYAL2, CALU, SLC37A1, RAX, ANKRD11, HNRNPR, FZD2, RAD54L2, PRKAR1A, SNRNP40, DLST, CHMP6, TBCA, THOP1, XPO4, FAAH, SPTAN1, NKX6-2, OLIG2, AP3M2, WBP4, LSM6, CCND1, CHTF8, WIZ, ATF1, PSME3, MFGE8, HERC2, TEAD4, DLAT, SOX21, RRP1B, HDAC1, PPIA, TBX6, RHOB, PPDPF, NR6A1, PUM2, HCFC1, BLZF1, NOTO, GPX4, FRMD6, CUEDC2, PPL, CD276, SEMA3A, GNA11, CCNL1, ELOVL1, UPF1, PSMC1, AHSA1, DCP2, EIF4ENIF1, NKAP, CLDN4, RNASEH1, FBLIM1, MASTL, CKB, DEDD2, ISCU, UTP3, ANKRD10, PLAA, SETD2, TMEM208, CAPZB, LMNB1, TFCP2L1, LITAF, MARVELD3, AUTS2, KDM4A, ALDH1A2, ADAM9, ACP3, RNF43, ARL5C, UBE2N, VBP1, GADD45A, VGLL4, CDC14A, TRMT6, SUGP1, SSU72, SUPT6H, HMGB3, STXBP3, SF3B4, SALL1, HSPA14, C1QBP, SNRPE, CYFIP1, THOC5, SLC12A2, UBE2E1, ISL1, SFSWAP, ALYREF, SLC9A1, TARBP2, HES4, ITPRIP, TCF7L1, RPS17, PDS5B, KIAA2013, RWDD1, MEF2D, IER5, RASSF3, ITPR1, LLGL2, UTP25, SNW1, SPINT2, SALL4, PPP2R5C, DOCK7, PPIP5K1, SRSF10, NIPAL4, ARL1, PXDN, WNK2, PTCH2, TAX1BP3, RPS5, MYEF2, GNA14, HIGD1A, RANGAP1, RPL34, RLIM, HAS1, HK2, YIF1B, TAF4, PPRC1, ARHGAP45, MAT2A, LSM7, ID3, CEMIP2, CD9, FBXO5, PRPF19, IMP3, DHX15, TRA2B, ZFAND5, DUSP6, SEC13, SRC, SLBP, ING5, TBC1D14, FAM168B, KIF20A, JUNB, TSKU, SPATS2, NOP56, RPL15, ADNP, BRPF1, PHB1, SLC25A24, NIPBL, GNA13, RBBP6, PBX1, TBX1, CLK2, XRN2, ST14, PMEL, POLR1D, STK40, CSNK1G1, ZC3H4, TP53INP2, TCF12, NIBAN2, CRK, UBE2D1, UBE2G1, TMOD3, JARID2, NNT, CAPRIN2, PTGS2, PIK3C2A, CNOT9, OVOL2, SRSF3, MARF1, MAST3, NUP54, NPM2, PDHB, AGR2, OGDH, TMSB4X, GAPDH, PAX6, FOS, GATA4, RPL18, TAMALIN, NPTN, TRIM71, MAPK1, AGBL5, GPRC5B, CAPN9, SMU1, CXCR4, GNB3, ZC4H2, DNAI4, G3BP1, HIPK2, TFAP4, SLC71A1, PABPC1, ETS1, SEMA4C, EPB41L1, AKAP9, TOMM20, SF3B6, MTUS1, SLC38A3, ARL6IP6, ROR2, HNRNPL, PAWR, PSMD7, ILF3, IER2, PRKAG2, ENY2, CDON, PHIP, UHRF1, COPS2, PDIK1L, BMP7, TUBB4A, DMBX1, MLEC, PTPRU, AKIRIN1, RPL5, CNBP, DOCK1, CKAP4, WTAP, KDM1A, PPP6C, ACTN1, ACBD3, ERLIN2, SRSF5, ATIC, TPM4, YIPF2, SND1, RPL6, MAFB, PCDH19, BTRC, LUC7L3, CDCA5, PKM, ZZZ3, FCF1, DDX56, CCT8, SRRM2, MIB1, SACK1D, RPL37, USP39, ATP6V0C, ELAPOR2, SF3A2, CCT5, HOXD1, FBP1, SRF, CTDSP1, SRCAP, DACT1, SRI, IRX2, TAF12, HIRIP3, CTNNB1, MN1, NLK, TMX1, LRP10, PUM1, COX6A1, RPL24, TFAP2B, MYO9B, LAMC1, FOXC2, DUSP1, HNRNPA0, GNAQ, HRG, ZNF518A, TAGLN2, VASP, SEMA4A, CDC42SE2, PSMC5, RPN1, PHRF1, GMFB, U2AF2, CIDEA, FOXN3, EMILIN3, SASS6, PSMB3, DSP, BAG4, FBXO34, H2AZ1, FZD6, RPS15A, RHEBL1, EFNB3, HMGCR, TLNRD1, ADAMTS1, RPL27A, EDEM3, GYG1, NRARP, XBP1, ZIC5, NDRG2, CDV3, FARP2, PSMB5, CD63, CCNT2, TMPO, LETM2, SGK3, HNRNPA1, IQGAP1, CLASP1, MTHFD2, SACK1E, RSL24D1, WWTR1, SF3B1, GPBP1L1, KDM5B, EFS, UBE2M, XPO1, TUBA4A, ODC1, FEN1, ZMYM4, CLIP4, AZIN1, PSMA7, IGSF9, GREB1L, GRWD1, NSD1, PFKFB3, PHAX, DVL2, SEC31B, SLC6A16, GLG1, DDX5, DEPDC7, PDIA3, MAX, CRABP2, PSMD2, MORC3, SH2D3C, VEZF1, CTDSPL2, MYH9, LRIG3, NTN1, MCM2, ZFX, ABCE1, POU4F1, KREMEN2, STIM2, ACAT1, EIF3H, GNL3, EPB41L5, NUCB1, QSOX2, KDM6B, BMPR1B, RPL28, DLL1, SHROOM1, TCERG1, RPS2, YWHAQ, TRIAP1, TJP1, PSMD4, GAMT, ITGA3, H3C13, CFL1, MED16, DBN1, RCC1, TP53BP2, SETD1A, SCN5A, EHD1, CACNG1, ELOB, RBL1, MAP2K7, MEIS3, GON4L, PLS3, PPP4R2, BAZ1B, RPL3, TJP3, ONECUT2, NAMPT, RPS29, FGF3, BUD31, CYCS, PSMA6, H1-8, EPHB3, STOX1, PLXNA1, GET4, RNF146, UBE2A, MEAF6, RPL10, TSPAN3, KPNB1, RICTOR, SCAMP2, RBM26, STARD3, GORASP2, CDC73, MKI67, PSPH, JUP, PIP4K2A, UBR5, AP2B1, NDFIP2, KIAA1191, CBFB, MTMR1, CTDSPL, MANEA, TFDP2, SNAI2, VWA5A, ZSWIM5, MEX3B, LIN28A, SERPINH1, SESN2, RAB11A, BIN1, MATN4, CELSR2, STAU1, KRAS, CNDP1, PLPP2, GAD1, DDX6, RPL4, HS6ST1, FBL, ABCG2, CHD1, RRP9, SUMO2, ATXN2, MDK, SETD5, DLGAP5, DRAP1, LIFR, KRT19, NR2F2, EZH2, ADD3, ADD1, EMILIN2, ANKRD50, G3BP2, BCL7A, ADNP2, UBXN4, STARD13, LARP6, DNAJC14, UCK2, AAMP, CRB2, NCKAP5L, TP53BP1, WNK1, CYRIB, MTSS1, CKS1B, RPL23A, ELAVL3, CDR2, TPD52, SUPT16H, SPCS3, CDC6, RPS27A, ARID3B, NID2, RPS24, CAST, SRGAP1, ITGA5, MAP4K4, SLC38A2, LHX1, ZNF384, EPC1, MEGF8, FMNL3, KIAA1217, SYTL1, RAP2B, SRSF1, HOXD3, INSM1, PSMC3, DDX52, E2F5, PPAT, GOLM1, AGO2, RANBP1, EDC3, USP37, NDNF, CALM2, PHF12, SPRY4, GPT2, YRDC, TBL1XR1, EIF3B, TCF3, CRY1, PAX3, KALRN, NUP205, TRA2A, RFK, ARF4, RAN, MTF2, LPAR2, VPS72, GOLGA7, SNAI1, LARP7, APLP2, ATXN2L, CASS4, CERT1, PPAN, RPS19, HOXA9, TPD52L2, ERN2, POU2F1, UBE2Q2, PTP4A1, HOXA7, BTG1, PFKFB4, LLGL1, CRKL, POR, HSPA4, SMC3, PPA1, GAPVD1, SS18, FAM135A, PC, SLC16A12, ESYT2, YME1L1, ALDH6A1, RALBP1, SYS1, TENT5C, KDM6A, PRKD1, LMF2, ETV1, CLIP2, NIPAL3, USP1, BMP2, DDX21, CCNL2, DPY30, TASOR, CHST7, MTREX, PPP2CB, HMGN3, RREB1, PTPN2, CSNK1A1, DNAJB9, MMGT1, TFAP2A, ZC3H14, SIAH1, ACP2, EPCAM, SEC11A, METAP1, ATP5PB, RIMKLB, ETS2, AKAP13, ZBTB33, FLRT3, RFX2, POGZ, PPP2R2D, CXADR, NET1, RAB11B, IRS4, DYRK3, DNAJC6, YWHAZ, RPA1, LIN28B, DNAJA2, ELOA, PMP22, NSD2, RACGAP1, AP1G1, SPCS1, MCRS1, STMND1, CDK5R1, VCP, MIER1, FAM168A, RBM7, TPT1, SLC39A7, CLPTM1, TUBA3E, ENDOD1, TOP2B, KIF23, NAP1L1, SMARCD2, AFTPH, AP3S1, PSAT1, UBXN2A, CSNK2B, RUVBL1, COL18A1, HNRNPU, GADD45G, NRP2, PCNP, ARFGEF2, RPL38, SOAT1, PLSCR1, CCNO, FERMT2, RRBP1, ARRB2, ATF4, RNPS1, NCAPH, EGFLAM, PIN1, ATP2A1, RNF40, RMND5A, EIF3C, GALNT7, EMX2, WDR1, DMRTA1, RNF38, NUP88, SIX3, COX7C, EPS8L2, TIMM10, RPS3A, RC3H1, OTUD1, ELF1, RPL7A, NUSAP1, TANC2, CSNK2A2, ZC3H15, ZBTB16, FRS2, RND1, HOXB1, TRIM29, ZBTB2, FAM53A, ST6GALNAC2, TMED7, TAF15, PPP6R3, UBR4, PPP3CA, PLOD2, HOOK2, ZFC3H1, OTX2, RASD1, EIF3K, ATP1B3, HSPA5, FZD7, MKRN1, API5, ZNF740, RANBP9, WNT8A, PDLIM5, UBALD2, CDC14B, MAK16, CBY1, EIF4EBP2, TNPO2, NUMA1, RSL1D1, NAV2, PRPF38A, ERH, TFAP2C, ATP5MC3, SCAF1, COX7B, EPN2, UBR7, ZNF592, MYL9, MAP7D1, RARA, RLF, EMP2, PRPF31, OLIG3, PPP2R2A, SEMA6D, GNG5, PDCD5, IPO4, USF3, CLDN7, HNRNPA3, SDF2, RPL12, MYT1, RHOT2, LEO1, TLE1, REST, ZHX3, MAML1, CLUH, MOB1A, UBE2E3, SLC7A8, KIF5B, OCLN, DDX42, LETM1, RUBCNL, PI4KB, ITM2A, SPAG1, CDC27, SF3B3, ZNF395, GLUL, ARVCF, PBX2, FGFR4, AKAP12, MIA3, PLCD1, SSR3, MORF4L1, SALL2, TNPO1, EFNB2, POLR2F, HMGN2, GABPA, SPTBN2, SMURF2, COPE, BNIP3L, PES1, TMEM184B, SRSF11, SMG1, SRSF2, HES6, SLC25A22, MTPN, PNRC2, SNX27, HESX1, CYP26A1, SMAD7, TMEM127, MED13, SNN, TP73, LYPLA2, PGAM5, ITGA6, CCNB2, ARID2, NAA10, RAB2B, EPHA4, COPZ1, TMEM33, PAPSS1, BRD4, YTHDF2, NUDT4, SELENOI, ZRANB2, CDH2, NFE2L1, MATR3, ZNF653, CHMP1B, RPS14, MED15, NCOA5, ZNRD2, SAR1A, RPL18A, KPNA6, ELAPOR1, CDC34, PCLAF, ATAD1, SPPL3, PA2G4, GMEB1, PYGL, BTBD7, LARGE2, IDE, WDR45B, WDR82, ATG16L1, KDM5A, GNS, CHMP4B, RPS15, RNF19A, AURKA, COPS3, GTF2H1, GLRX3, MAPK8, AHDC1, TRIM28, HNF1B, CASC3, DNAJC11, XPO6, PUM3, DAZAP2, ACVR2A, PRPH, CNN3, PXN, RPRD2, MCIDAS, UGDH, TAB2, RAF1, ANKRD7, ZP2, PSMD8, UBE2I, BANF1, IDH1, UACA, ITSN1, ATAD2, UPF3B, COX4I1, OSBPL2, GPA33, FZD8, MSI1, SPARC, RPRD1A, CITED4, ARHGAP35, COX7A2, ITPR2, RBBP4, SF3B2, SSBP3, SENP5, RALGDS, ATP2A2, FLNC, ARFGAP1, ARHGEF1, PTEN, LIMS1, RPLP2, PPP1CA, ZMYND8, IK, FSBP, NRDC, VAT1, FKBP9, ARPP19, TIMM23, CLTC, HNRNPH1, KIAA0319L, COPG1, YWHAE, DHX36, HS3ST3A1, GCG, CAPN13, NFE2L3, KCTD10, RIOK1, SLC7A5, HSPD1, ECE1, STAG1, KDM5C, SNX6, ZNF652, GDI2, GOLGB1, SNRNP200, WDR44, SLC35A5, SAP30L, UTP4, RPL14, NDST1, ZFR, UBE2D3, ANP32E, DNAH6, PELI1, FHL3, SOX3, IPO7, RBM14, PRPF8, TMCO1, PIK3R2, PPP1CB, ZBTB11, ATP1B1, PNP, PIAS4, MYO1C, CRYBG2, RBM20, HNRNPH3, ANKRD17, CIRBP, BIRC6, TUBA1C, ATP5F1D, MFSD6, DCAF7, ZFP36L1, P4HB, THBS4, GTSE1, PHF21B, RAB1A, HOXA3, SRSF4, BAG6, PCK2, AMMECR1, GCN1, UNC50, RBM6, EPC2, CREBBP, DYNC1H1, FEZF2, FXR1, TIMM17A, LHX5, WDR5, GNE, SLC30A7, NOP58, TIAM1, SMARCE1, RIPK4, AP3B1, CCNB3, CORO1C, POLR2E, HIC2, DPYSL3, TUBB2B, KLF5, QKI, LARP1B, ABCF2, PTP4A2, TNRC6A, RPL31, BIRC2, CUL4B, SUB1, USP25, PLK1, CDH3, ZIC2, ARPC1B, EP300, WDR75, CCDC47, ZFAND6, AP1M2, KLF17, UPK1A, ACIN1, MARVELD2, DLX5, USP7, MFAP1, PAK2, KMT5C, NR2F6, SP3, NUF2, PFDN6, ZNF710, BLMH, ACAT2, MPHOSPH6, PSMD14, LRRN1, PTK2B, GATA3, RAD21, DDX47, ZNF462, ATP5PO, PSMD11, NUCKS1, SRP54, TM9SF4, LUC7L2, PLEC, RPSA, STMN1, ARHGDIG, GOLGA2, E2F7, USP10, DDIT4, PAXIP1, WDR83OS, ADAR, DAZAP1, DGCR2, ACER3, PTBP1, TM9SF3, NCOA6, XPOT, TRRAP, CAPRIN1, ASXL1, TRAM2, CHSY1, PAX8, HSF1, TACC3, NAALAD2, NCOA2, LSM14A, TAF3, DNAJB11, ZC3H10, PRRC2A, RRP15, CSTF3, LCOR, FUS, KLF6, STXBP5, TTK, RPL19, SCML2, IER5L, TNFRSF19, RPLP0, RBBP7, CSNK2A1, PIP4P1, HSD17B10, UAP1, TTLL4, DUS1L, TLK2, PRICKLE1, ZNF703, MCM7, RNF44, HAS2, TXN2, CDCA7, COPS7B, PLXNB1, ESRP1, RBFOX2, MSANTD4, PRRG4, HOXC8, LRAT, KAT6A, MUC4, EIF4B, FBXO45, U2SURP, GAB1, LIN9, ZMAT2, HERC4, FOXB1, CSRNP2, NMT1, AHCY, UQCRC2, MARCKSL1, ACP1, MSGN1, SH3BP4, ARGLU1, RBMS1, ITGB1, RPL36A, PRKAA1, FNDC3A, HID1, NASP, PSMD6, HDLBP, TCP11L2, SSR1, PSAP, CLTB, CLK3, PPM1D, AHCTF1, YWHAB, PRRC1, GAR1, PRPF40A, KATNB1, PNN, CCT2, CDCA4, PRRC2C, NUP98, GMNN, EXT1, WDR46, ATAD3A, CKMT1B, KIRREL2, ATP10B, IGF2BP3, MDM2, PRPS2, LAS1L, MLXIP, HNRNPC, SNRPB2, FGFR1, TSPAN13, SAP130, HYOU1, CHPF, FAM120A, CLPX, SYVN1, CNOT6L, MAPK6, EPN1, FOXK2, MAPK11, ABCF3, MIEF1, SFPQ, PDS5A, TUT7, MKNK2, SNRPF, SNRNP70, DSG2, SUZ12, SSB, TET3, MMP14, TAF13, IMPDH2, MYBL2, STK24, MBD3, AKT2, WAC, EHMT1, UBE2O, CPEB2, KIF2C, ZFAND3, ZFP91, PCBD1, SOX8, NUP58, CDK11B, RPS11, EMC2, INCENP, ZNF618, UBL3, TWSG1, TARDBP, CTTN, GNB1, TJP2, EIF4H, ABHD17C, PTMA, CDK2AP1, MED1, NPM3, MSX2, ZNF207, CER1, NCBP1, COQ8A, HNRNPUL2, CWC15, VAPA, LBH, PSMD12, PSMB2, UBA2, RANBP2, TOMM40, RNF13, RGS19, HADHA, PHLDB1, COPB2, B3GNT7, SERTAD3, UNC119B, ATAD5, HES3, IDH2, SDC4, MAU2, SLC30A1, GRHL1, FAU, LAMB1, PRPF6, ID2, PTK7, TNRC18, MSX1, ACTL6A, GLYR1, SLC16A1, UBTD1, GAS1, OTUB1, ZBTB44, ACTR3, FBXO28, ABR, SLC5A8, SESTD1, GNG7, RRM1, HSP90B1, EIF6, KIF22, ZNF598, CCNT1, HUNK, DBNL, MYL6, UBE2K, PTBP3, SLC33A1, RNF41, ELOF1, GIGYF1, SOX11, HIRA, KDM3A, NUDC, GOLPH3L, FAT1, GDF6, DAD1, UTP15, DENND1B, PAX2, BEND3, MEX3C, PPP4R3A, MYOD1, SHCBP1, COX5A, NCSTN, SYNCRIP, FLNA, GPRC5C, RPS4X, SOCS3, RAD23B, RIOK3, CEP152, PDIA6, MANSC1, TRIB2, HSPA9, TRIP12, FKBP4, ATP6V0B, SLC17A9, DICER1, LGALSL, TMEM248, NRF1, TMED9, RPL35, PDE7A, MARK3, U2AF1, COPB1, RCOR1, TIAL1, SALL3, PNISR, LIMA1, RTN4, STT3B, SNX31, GOLM2, SMARCB1, RPS8, RPL29, RHOU, TAX1BP1, HNRNPK, DAG1, VIM, DNAL4, PCSK5, KHSRP, E2F3, WLS, CPNE3, HMBS, CPSF1, MAFF, TJAP1, PPP1R14A, TRAF4, ST13, STX6, SEC61G, CLCN3, ILF2, PSMA5, EIF4G2, DES, CCNJ, USO1, METRNL, DNMT1, CEBPG, FOXN4, EIF3L, NACC1, POMP, CNDP2, RNF121, RIOK2, SAP18, RPS3, GMPPB, CDCA8, ZMYM2, SLC25A13, ACTC1, CCNB1, UBN2, TMEM150A, PDLIM7, SP8, MSL1, RABGAP1L, FNIP2, PSMD3, RPL13A, FAM171A1, YTHDF1, SKIL, GK, BAP1, WDR12, NCAPH2, GLI2, TMEM39A, ZIC3, ZNF605, SRGAP2, USP53, ZNF292, NECAP2, ZNF750, CTNNA1, SRRM1, EIF1AX, CBX3, FBXO11, RPL26, VDAC1, PTPRF, ZEB2, TMBIM6, SP1, AKIRIN2, TICRR, MOB4, THOC2, CDC40, APLNR, ERF, CACHD1, ZMIZ2, NPLOC4, BTF3, RBM27, NME2, CNIH1, CCNG1, LSM3, SIN3A, METTL9, RNF115, PPP2R5E, PAPOLA, SERBP1, PAK1IP1, CS, WNT1, CTSV, TPX2, PIP4K2C, HSP90AB1, NACA, CDX2, AMD1, TTN, AP2M1, AP1B1, SCAF4, BOC, TRPM5, ARHGEF2, TNNT3, EIF3I, PDCD4, NT5C1A, KDM2A, RPS26, TSPAN6, MANF, SYNGR2, ACTG1, SLC25A28, EYA1, AIMP2, FBRS, SHISA2, SSR4, MCRIP1, LUC7L, MIPEP, RXRB, CTR9, MAP2K1, TSC22D1, B3GALT6, TMEM45B, RAC1, LMNB2, MYL12B, NCAM1, MEX3A, R3HDM2, TGIF2, YTHDF3, FBN3, UCHL5, RASAL2, EIF2S3, NME4, RPL8, SETDB1, SOX9, CKS2, PPP1R10, DPF2, RRAS, DLX2, EIF4A2, CETN3, KPNA3, DUSP5, MYCL, RAB5A, PHACTR4, ARL4A, URI1, MTDH, HOXC9, CTDP1, LSP1, SLCO5A1, DYNLL1, BSG, DHH, PHLDB3, GATA5, SDF2L1, B3GNT2, TIPIN, CSRP2, CHD4, ANKHD1, SHROOM3, CILK1, ZNF800, SUV39H2, SEC23B, MLX, CNN1, TM9SF1, PPM1A, ELOVL7, PDK4, EPHA2, ZNF451, UBE2L3, CASK, RBM4B, ARMC1, CKAP5, COPA, SRL, PFN2, RNF2, CPSF7, LSM4, LEFTY1, BICD2, SIPA1L1, NUAK1, GPC4, AXIN2, DDI2, EIF3J, EIF5, DYNC1I2, CDO1, NDUFAB1, LARP1, ZNF219, TP63, SLC25A29, PLK3, MPP1, ATP2B1, TET2, NUP50, CADM1, RPL9, YES1, CEBPZ, ERBIN, NANS, DENR, LFNG, REXO4, CCDC6, KIF11, RNF126, NAA15, SMG7, FOXH1, PPP2CA, SEMA3F, CCNE1, BCOR, DERL1, STAG2, PDGFRA, IARS1, ARF5, SLTM, NBPF10, SIX4, CDC25C, SLC26A4, ANXA2, EIF1, SMAGP, FKBP2, WEE1, NOTCH2, SPRY2, HMGB2, CNOT2, CLIP1, PIK3R1, SUPT4H1, IPO5, TPI1, YKT6, SRSF12, ZBTB17, SYF2, NRP1, NKX3-1, EWSR1, EIF3M, ZNF717, ANXA7, MCM4, SLC25A25, FRMD4A, EFTUD2, BRD3, ANP32A, DDX19B, NOTCH3, KIF26A, ESPL1, SAFB, STRN3, USPL1, PAFAH1B3, DIS3L2, FCHO2, HERPUD1, NFYC, POLDIP3, HKDC1, CPSF6, BCORL1, GDF9, HOMEZ, SOX10, MYH4, MTA1, WDR33, PURB, DEPDC5, SLC2A2, HMGN1, RHBDD2, ZC3H12C, SRA1, RDH10, RPS23, CIC, SDF4, CDC5L, PKN2, PLXNB2, CDX4, ATF7IP, EIF5A, ARHGAP39, NCOA4, MAEA, MTURN, SDE2, MIDN, CTSB, MAN2A1, CCT6A, COL2A1, CXCL12, EIF3A, RBMX, ARFGAP2, RSRC1, PRELID1, STRAP, CPD, PHC1, CECR2, ESYT1, NGFR, CHERP, MCL1, RYK, RBM33, CSNK1D, ACTN4, TCP1, CPSF3, C1GALT1, KDM2B, GOLIM4, RAB6A, DISP1, DDOST, MPRIP, EIF5B, CDCA2, LUZP1, ZNF608, SUMO1, SKIC8, KIAA0232, HSPA8, SEC16A, HYPK, HEXIM1, EPRS1, CENPN, HPGD, SSH2, LMAN2, RPF1, RPL23, BNIP3, RPL13, CDC42BPA, ZFHX4, CHMP2B, RAPGEF2, MAPK15, SRSF6, BTC, MYL1, ACVR2B, PPP5C, SLC49A4, CNOT1, ZNF622, YEATS4, LRRC1, NCOR1, SF3A3, BPTF, DIDO1, ZBTB34, SMARCD1, SRP19, SEC62, VCAN, FOXA1, HOXA1, LEMD3, THRAP3, TAF2, BANP, NUP153, CAP1, OTX1, PRKACA, HPGDS, TPBG, GRK5, ANKRD13A, KAT2A, MAPRE1, SLC39A10, NAA50, RERE, DCAF13, PAIP1, BICRA, SPCS2, PRKAR2A, ARPC5, FSCN1, SAP30, ARHGAP5, FEM1B, EED, RPS25, CDK2, LMBR1L, PSMC2, TFDP1, MYL11, CDKN2AIP, TUBA1B, AP3D1, SPRY1, DNAJB6, PCNX1, PLK4, ATP5F1C, CYP26C1, CTCF, CANX, ATP6V1G1, GMPS, STK39, NECTIN3, TM9SF2, MTA2, SLC71A2, GMDS, NXF1, B4GALT3, LARP4, BRK1, GALE, APEX1, ARHGAP21, CCT7, SLC35B1, PAFAH1B1, PPP2R1B, GSK3A, BRMS1L, CDCA7L, BSDC1, UBQLN1, IPO9, VIRMA, KPNA7, UXS1, ARID1A, GATAD2A, MCM5, BAHCC1, CNOT8, IMPDH1, CASP7, GOLPH3, CDK12, SBF1, RFX4, RBM47, CNOT10, RUVBL2, MYO9A, NCALD, CSNK1E, SLC20A1, SRRT, WDR18, RNF220, NUP35, RBM25, LMX1B, MLF2, PPM1B, HOXA10, NOC2L, KITLG, UBA52, NFYB, SMAP1, PCDH18, SLC4A7, RNF111, RRP7A, ANLN, ZNF208, UBE2V2, PPWD1, ZNF281, ATG3, RRS1, HUWE1, USP9X, ALCAM, ZNF326, EMC10, STK3, CTDSP2, PLEKHJ1, FUNDC1, TLE2, ACTR2, NHP2, DOT1L, KARS1, HP1BP3, STARD10, PSMC6, CCT4, PYGM, DHRS3, DESI2, ITGA4, UBE2C, GOPC, PLEKHN1, ZSWIM6, SEC61A1, NEK1, SARNP, SLC16A9, RHOV, CBFA2T2, SLC68A1, SPTBN1, WSB1, KMT5A, TFG, DNAJB12, PKP3, GIGYF2, E2F4, RAE1, HSPE1, DCHS1, CUL1, AHCYL2, CNOT3, SMARCA5, UFM1, CDC20, CUL3, NEO1, UBA1, UQCRFS1, PHF5A, CIMAP1A, UPK1B, HAT1, DHCR7, CAND1, EIF1B, RPS6, CCNE2, PPP1R8, FNBP1L, NUTF2, MID1IP1, SBNO1, BCAM, SPEN, DDA1, PTGES3, PREP, TEX261, LIMD2, GRHL3, KIT, KCTD15, KMT2C, HSF2, B4GALT6, ASH2L, HM13, FARSA, POLR2G, SUDS3, SNX3, HIF1A, DLC1, FLOT1, RAB8A, IRF2BPL, TP53, SLC1A5, ZHX2, NOTCH1, AGPAT3, AKT1S1, SGSM3, SLC25A1, ATP1A1, AMOTL2, RIBC1, WAPL, NAA38, SLC25A44, GKAP1, UBTF, ROBO3, MAP4K5, ACVR1B, CDC50A, HNRNPAB, PITX2, EML4, DDX3X, PCID2, PSMA2, ARHGEF5, BACE2, SEC63, HES1, UBQLN4, GOLGA3
Column: pbio.2004045.s023.xlsx-S8_Table_-_Homeol_Pairs_WCGNA-Unnamed_1; pbio.2004045.s026.xlsx-Fig_S10-Unnamed_1
Caption: 2,520 homeologous gene pairs, which exactly matched to the same HUGO name (S10 Fig, **S8B Table**)  (A) Homeologous gene pairs distribution into weighted gene correlation network analysis (WGCNA) groups. The 2,520 homeologous pairs were selected by choosing the human gene ortholog (HUGO) gene names that had exactly 2 annotations that corresponded to the homeologous pairs. Columns (A) and (D) are colored based on whether both homeologous genes are found in a single WGCNA group (white); yellow means the genes are found in a different module. (B) List of Xenopus laevis gene pairs associated to 1 HUGO name.(XLSX)  Click here for additional data file

Genes (680): PLEKHG5, ABR, IL24, IRF2BP2, PIM3, ADORA1, ABCB9, DAD1, RDH5, ECE1, PYROXD2, PPFIBP1, MFSD12, CRIP2, LFNG, PTPN3, TEKT3, DDR1, CDON, KIFC3, FCSK, MIDEAS, ACTBL2, ID1, PKM, TUBB1, IER2, ZDHHC7, RAI1, CCND1, SLC22A14, DUSP5, KRT19, PEX26, SH3PXD2A, DOK1, SFXN3, FOSB, LDHAL6B, IRAK1, DDIT4, IL37, LRRC32, SLC67A1, GPRC5A, GAS6, VIM, NCMAP, RXRA, BMP7, IRAK2, DNAJB12, ADGRG1, BNC2, SH2B3, H4C15, KCNMA1, SLC45A1, EAPP, COBL, DISP1, CD74, IRF2BPL, IGSF9B, COL16A1, TINAGL1, SEMA4C, VAV2, ARHGEF2, SLC22A16, SLC4A2, CHST3, ST3GAL5, DAGLA, SH2D6, CPA5, NOTCH1, AHNAK, PSD2, FOXD2, ZC3H4, CDC42BPG, TPCN2, ZFP36L2, TGM2, SYNE3, PLEKHO2, DAB2IP, SLC28A1, SHC1, PHLDA3, DAP, BPI, FCHSD2, CD9, MTSS2, ERBB3, HR, ITGA3, LIF, RASA3, MNT, BAGE, SPARC, WDR1, ANPEP, SLC25A37, FLRT1, BHLHE40, WWP2, ZNF775, NR2F6, PRR7, SSH1, GLDC, RPL8, DGKZ, RARA, SMAD6, MMP17, TSEN2, CLEC3B, PHLDA1, LRRK1, INPP5F, LRATD2, FLNB, STK11, RPS6KA1, SERPINH1, PHACTR3, ROBO4, GRK5, PDE6A, MEF2A, BCOR, TAFA5, TOX2, MOCOS, NTM, RAMP1, SREBF1, AFAP1L2, SYPL1, CAPN8, RASGEF1C, PLCD3, TWF2, IGF1R, PKNOX2, EGR3, SLC6A9, TRPV4, IL6R, CARD10, LYST, VAMP3, ASB7, HKDC1, MPG, MCAM, MT2A, ZNF469, CCDC57, AZIN1, DUSP7, FADS3, IFFO2, NMNAT2, LRRC74A, VXN, TKT, FKBP2, SP1, ATOH8, ALDH3B1, GOLGA7B, CIMIP1, RASA2, PPIF, MTFP1, SHISA2, FBXO7, BCL3, COL18A1, TNS4, EXTL1, KIAA1549, KCNJ18, VILL, LDLRAP1, RUNX3, USP36, SLC9A1, KCTD15, SAP30BP, CCDC9B, TRNP1, ARHGAP23, ARMC7, TBL1X, KIRREL1, TOP1, SLC27A5, SORCS2, UBALD2, ST3GAL1, BMF, IFI35, MYOZ3, TTC8, PIK3R2, MAB21L4, TREX1, FGFRL1, NTSR1, MKNK2, MEDAG, ITGA6, LZTS1, RIPOR3, CORO2B, SH3TC1, BCAR1, TMPRSS5, SPC24, OAF, MAP3K14, CXXC5, HAAO, LTBP4, PSAT1, COL2A1, CMTM7, INF2, FXYD3, SH3BGRL3, NCR2, PITPNM2, MAD1L1, PHB1, ANTXRL, STK40, HDGF, TNS2, TUBB3, ST3GAL4, HDAC7, S100A6, RARG, GABRG3, FASN, FXYD5, CITED4, NCOR2, SEMA7A, TAGLN2, CAVIN1, ZBTB7B, TMEM63A, OPTC, MARF1, IQSEC1, SOCS3, S100A3, SHB, TRPV2, ETV4, ZMIZ1, SYT6, NFIC, NES, PLEKHG6, COL4A2, BCL2L14, PXN, GPR84, ZSCAN20, GLIS3, ZNF488, MTCL2, NIBAN2, SMOX, ID3, ARHGDIA, ARHGAP12, DNAJB1, ANP32A, LASP1, ATP2B4, CLCF1, FOXL1, CLIC4, GSK3B, CDK2AP1, ASAP2, MCTS2, HOXC6, TFAP2C, S100A2, MYEOV, NANOS1, NAT10, VDAC1, RNF123, TRMT61A, MYADM, GLI2, TAPBPL, IGFBP3, PPP1R15A, VPS25, UCN2, NUAK2, EVA1B, HIF1A, NFATC1, CLIP2, PFN1, VWA1, ANKRD10, RGS3, TIMP3, GPHRB, IGFBP1, DUSP4, GNE, PCDHGC5, MRPS22, LOXL4, MAP3K12, ICE1, FAM50B, IFITM1, GPR153, CIC, RHOF, SACK1C, ZFP36, BTBD19, PLEKHB1, SOX11, IRS2, ACTN4, TRIM8, MIA, ZCCHC24, RPL10, STPG4, ABHD17C, LY6E, PCBP1, TACC2, OR2V2, GPR137, MYL10, AKT1S1, GIT1, FCGR2A, TOB2, TRIB2, TRAF1, CSNK1D, CREB3L1, CLDN4, ABTB2, CAPRIN2, PTPRU, CD58, PGPEP1L, DHRS3, PRPF18, VGLL4, SIRPD, ANKRD2, SLC37A2, PTPA, CLIP4, S100A10, JUNB, COL4A1, FSCN1, LHX1, TRIM62, CIDEC, AQP3, ARSI, PHF19, PHLDB1, ITPRIP, PLXNB3, FBLN2, LIMK1, SPRY4, ING1, FGF1, HS1BP3, ALDOA, FTH1, CYB561, SCNN1A, DLX2, BTD, PPFIA4, GALNT2, ADORA3, SCARB1, LITAF, HEXIM2, CDC42EP3, AMOTL2, MALL, CHMP6, LMNA, APOLD1, NPAS2, TNS3, CORO1A, UBE2M, SPRY2, KRT81, ACTN1, LTBP2, HIVEP3, GAPDH, ERRFI1, TNFRSF1A, PICK1, KRT80, C11orf68, RCAN1, SOX10, HOXB7, WDR38, RACK1, MICALL1, ZNF706, GFAP, PDLIM4, NFIX, PLEKHF1, NEK6, PLEKHH3, PRRT2, SLC1A5, WWTR1, NFATC2, TRIB1, ZMYND8, PPP1R1B, LZTS2, ADAP1, PRKCZ, TNK2, SLX1B, MAD2L1BP, CDH13, CHSY1, CUEDC1, SERPINE2, AHDC1, TOM1L2, TSPAN14, PPP1R18, DDB2, NDST1, SNED1, RNPEPL1, HMGA2, CTBP2, SERPINA3, CAPS, SMIM29, COX7A2L, SSBP4, SPEN, ZNF778, CTSB, ATN1, PLAC9, RAB34, S100A16, FAM20C, EMILIN1, TNFRSF6B, HIPK2, MAP2K3, BIN3, DNAJB6, SYNPO, CTDSP2, KCNN4, UVRAG, GNG4, MCFD2, TEX44, RHOB, CSPG4, ZC3H12A, IER5L, SLC27A1, CD44, TEDC1, PTPRJ, CHD4, SPATA13, ARAP3, MPRIP, B3GNT7, NRP2, SNAI1, NAB2, C9orf50, PCGF2, TRIOBP, LHFPL2, ADAM8, EFNA1, WNT11, S1PR4, SLC7A5, TRIM41, MYT1, TOB1, MYO18A, PLXNA1, KLF2, PTMA, LAMB1, ABCA1, PSCA, PREX1, STK17A, PCDH1, DUSP6, TBX2, ELOVL1, TNFRSF12A, PRELID3B, LTBP3, KDM6B, CDC42EP4, IGF2BP1, ISG20, PRKCD, S100A13, ISYNA1, NR4A1, GPSM1, MAP7D1, ETFB, SLC4A3, PMP22, SMAD7, CROCC, COL13A1, ZFHX3, ZNF436, SDC4, STK10, GSE1, H3C15, VGF, SLC6A6, SRC, UBC, NOL4L, LDLR, MAT2A, PLXND1, LOXL1, LIPC, SCGB1A1, SFRP1, NDUFS2, BCL9L, SMTN, SLC25A33, MOSMO, C10orf90, STRA6, GDF15, HOXB2, C11orf91, PYGB, NAV1, HSPB1, ANXA2, GRHL3, SH2B2, TNFRSF19, SLC16A5, STK32B, G6PC3, COL9A3, NHERF2, AKNA, EPHA2, CAPN15, SPAG7, SLC43A3, TRAF4, SMAD3, MUS81, IGF2BP3, CTNNBIP1, POLR2L, ZBTB7A, GALNT15, MARCKSL1, SQSTM1, TMEM255B, ADAMTS17, KCNK3, NACC2, RAB20, ALDH1A3, MPDU1, SERINC2, KLF9, ZEB1, CIITA, PTGES, GSN, PACSIN2, CD22, GSK3A, SPMIP3, PC, SLC6A19, ZNF335, MUC5B, PLEC, SULF2, SLC25A51, FHOD1, HPCAL1, UACA, ADORA2B, CHST1, MTHFD1L, TGFA, ITGB3, SPTBN5, FCRLB, AFAP1, GNAI2, ACTL10, TRIM47, C8orf58, CALML3, IER3, ENO1, GAS7, NR2F2, EPHB3, ITPR3, ARTN, ANKRD40, MYOF, STX16, LAPTM5, ICOSLG, SH2D4B, PSMG3, EMP3, AXL, CAPN2, PODXL, CD63, TTYH3, FRMD8, HCFC1, MEF2D, JADE2, TNRC18, EPOP, OMP, BRD2, LBX2
Column: pbio.2004045.s026.xlsx-Fig_10-Unnamed_20; pbio.2004045.s024.xlsx-S9_Table-_Super-enh_melanoma-Unnamed_20
Caption: to low ectoderm enrichment (orange). See text and Materials and methods for details, see **S11 Table**  Numerical data to build each figure.(XLSX)  Click here for additional data file

Genes (77): CLDN4, KIRREL1, SH3PXD2A, CITED4, SOCS3, MYO18A, GSN, SREBF1, HS1BP3, MPRIP, ITGB3, SLC9A1, SERPINH1, ELOVL1, CIC, DHRS3, B3GNT7, TSPAN14, NIBAN2, ABCB9, HIF1A, SCNN1A, GNE, CLCF1, PDLIM4, PICK1, FRMD8, RARA, SOX10, FGFRL1, LIF, SNAI1, DNAJB12, DOK1, JUNB, CAPN2, SAP30BP, ITGA3, NES, TNFRSF1A, CDC42BPG, MARF1, NR4A1, ZFP36L2, CHST3, RAI1, BMP7, COL2A1, DDIT4, PLEC, SPRY4, GLI2, AXL, GNAI2, LRATD2, PRKCD, TFAP2C, ASB7, ABHD17C, PTGES, ACTN4, SACK1C, AMOTL2, AFAP1, PITPNM2, WWTR1, GAPDH, PTPRU, ZMYND8, EPHA2, ANKRD40, AHNAK, TNS3, PXN, ST3GAL4, CUEDC1, IER2
Column: pbio.2004045.s026.xlsx-Fig_10-Unnamed_28; pbio.2004045.s024.xlsx-S9_Table-_Super-enh_melanoma-Unnamed_28
Caption: to low ectoderm enrichment (orange). See text and Materials and methods for details, see **S11 Table**  Numerical data to build each figure.(XLSX)  Click here for additional data file

Paper: PMC5663519
